Paper: PMC9185927 (part 1 of 2)
Gene lists read by software from the paper's tables and supplementary files (Rummagene). Names were converted to human gene symbols, whatever the organism studied; row order is not kept.

Column: 13075_2022_2828_MOESM8_ESM.xlsx-Summary_all_tissue_peptides-Protein; 13075_2022_2828_MOESM8_ESM.xlsx-D_vs_N-Protein; 13075_2022_2828_MOESM8_ESM.xlsx-IC_vs_N-Protein; 13075_2022_2828_MOESM8_ESM.xlsx-ICD_vs_N-Protein; 13075_2022_2828_MOESM8_ESM.xlsx-ICD_vs_IC-Protein; and 1 more
Caption: Statistical results for individual peptides can be found in Supplemental Files 6 and **7**  Additional file 8
Genes (1234): A2M, AARS1, ABHD10, ABHD14B, ABI3BP, ACAA1, ACAA2, ACADVL, ACAN, ACAP3, ACAT1, ACAT2, ACLY, ACO1, ACO2, ACOT1, ACOT13, ACOT7, ACOT8, ACP1, ACTA1, ACTB, ACTN1, ACTN4, ACTR1A, ACTR1B, ACTR2, ACTR3, ADGRF3, ADGRG2, ADH5, ADK, ADPRS, AEBP1, AGA, AGPAT5, AGR2, AHCTF1, AHCY, AHNAK, AHSG, AIMP1, AK1, AK2, AK3, AK4, AKAP13, AKAP9, AKR1A1, AKR1B1, AKR1C1, AKR1C2, AKR7A2, ALDH18A1, ALDH2, ALDH6A1, ALDH7A1, ALDH9A1, ALDOA, ALDOC, ALG5, ALYREF, AMBP, ANG, ANGPTL2, ANGPTL4, ANK1, ANKS1B, ANP32A, ANP32B, ANP32E, ANXA1, ANXA11, ANXA2, ANXA4, ANXA5, ANXA6, ANXA7, APCS, APEX1, APOA1, APOC1, APOD, APOE, APRT, ARCN1, ARF3, ARG1, ARHGAP1, ARHGDIA, ARHGDIB, ARL3, ARPC1A, ARPC1B, ARPC2, ARPC3, ARPC4, ARPC5, ARPC5L, ARSA, ASPN, ASS1, ATAD3A, ATAD3B, ATIC, ATOX1, ATP5F1A, ATP5F1B, ATP5F1C, ATP5F1D, ATP5PD, ATP5PO, ATP6V1A, ATP6V1B2, ATP6V1E1, B2M, BANF1, BAZ1A, BCAN, BCAT1, BDH2, BGN, BKGD, BLVRA, BLVRB, BPNT1, C17orf58, C1QB, C1QTNF8, C1R, C3, CA2, CA3, CA5B, CACNG6, CALD1, CALM3, CALR, CALU, CAP1, CAPG, CAPNS1, CAPS, CAPZA1, CAPZA2, CAPZB, CARHSP1, CASP14, CASP8, CAT, CAVIN1, CAVIN3, CBR1, CCDC187, CCDC80, CCL20, CCN1, CCN2, CCN5, CCN6, CCT2, CCT3, CCT4, CCT5, CCT6A, CCT7, CCT8, CD109, CD164, CD55, CD59, CDH1, CES1, CFD, CFH, CFL1, CFL2, CHAD, CHADL, CHCHD2, CHDH, CHI3L1, CHMP1A, CHMP1B, CHMP2A, CHMP2B, CHMP4B, CHRDL2, CHST14, CILP, CILP2, CIRBP, CKAP4, CKB, CLCC1, CLEC11A, CLEC3A, CLIC1, CLIC4, CLIP1, CLTA, CLTB, CLU, CMAS, CMPK1, CNDP2, CNMD, CNN1, CNPY2, CNPY3, CNPY4, COL10A1, COL11A1, COL11A2, COL12A1, COL14A1, COL15A1, COL16A1, COL18A1, COL1A1, COL1A2, COL2A1, COL3A1, COL4A5, COL5A1, COL5A2, COL6A1, COL6A2, COL6A3, COL8A1, COL9A1, COL9A3, COLGALT1, COMP, COPA, COPE, COPS4, COPS5, COPS6, CORO1B, CORO1C, COTL1, COX4I1, COX5A, CP, CPNE1, CPNE3, CPPED1, CPQ, CRIP1, CRIP2, CRISPLD1, CRK, CRLF1, CROCC, CRTAC1, CRYAB, CRYZ, CS, CSNK2A1, CSPG4, CSRP1, CST3, CSTB, CTBP1, CTBS, CTHRC1, CTNND2, CTSA, CTSB, CTSC, CTSD, CTSF, CTSS, CTSZ, CTTN, CUTA, CWC22, CXCL12, CXCL5, CYB5B, CYB5R1, CYB5R3, CYC1, CYCS, CYTL1, CZIB, DAG1, DARS1, DBI, DCN, DCTN2, DCXR, DDAH1, DDR1, DDT, DDX1, DDX39B, DDX3X, DDX5, DECR1, DEFA1, DEFA5, DENND2B, DERA, DHX15, DHX30, DLAT, DLD, DLST, DNAJB11, DNPEP, DPP7, DPT, DPYSL2, DPYSL3, DRG1, DSC1, DSG1, DSG2, DSP, DSTN, DUS2, DUT, DYNLL1, DYNLL2, DYRK4, ECH1, ECHS1, ECM2, ECRG4, EDF1, EDIL3, EEF1A1, EEF1B2, EEF1D, EEF1G, EEF2, EFEMP2, EGLN3, EHD2, EIF2S1, EIF3A, EIF3D, EIF3I, EIF3J, EIF4A1, EIF4A2, EIF4H, EIF5, EIF5A, EIF6, ELAVL1, ELOB, EMILIN1, EMILIN3, ENO1, ENO2, EPB41L2, EPHX2, ERH, ERLIN2, ERP29, ERP44, ERVFC1, ESD, ESRP1, ETF1, ETFA, ETFB, EXOC3, EZR, F13A1, F2, FABP3, FABP4, FABP5, FAM114A1, FARSA, FARSB, FAT1, FAU, FBL, FBLN7, FBN1, FBXO2, FERMT2, FGA, FGB, FGD3, FGF2, FGFBP2, FGG, FH, FHL1, FIBIN, FKBP10, FKBP1A, FKBP2, FKBP9, FLG, FLG2, FLNA, FMOD, FN1, FOXD2, FRAS1, FRZB, FSCN1, FTH1, FTL, FUBP1, FUCA1, FUS, G6PD, GAA, GALE, GALM, GALNT2, GALNT6, GANAB, GAPDH, GARS1, GBA1, GBE1, GDF10, GDI1, GDI2, GET3, GFPT1, GFUS, GGH, GLB1, GLO1, GLOD4, GLRX, GLRX3, GLS, GLUD1, GMDS, GMFB, GMPPA, GMPPB, GMPR2, GNAT3, GNB1, GNB2, GNG11, GNPDA1, GNPDA2, GNS, GOT1, GOT2, GPD1L, GPI, GPLD1, GPNMB, GPR4, GPX1, GPX3, GREM1, GRHPR, GRN, GRPEL1, GSN, GSR, GSS, GSTM2, GSTM3, GSTO1, GSTP1, GUSB, GYG1, H1-0, H1-1, H1-10, H1-4, H1-5, H2AC20, H2AC21, H2AZ2, H2BC18, H2BC21, H3-3A, H3-7, H4C1, H6PD, HADH, HADHA, HADHB, HAGH, HAPLN1, HAPLN3, HARS1, HBA1, HBB, HDDC2, HDGF, HDHD2, HEBP1, HEBP2, HEXA, HEXB, HHIPL2, HIBADH, HINT1, HINT2, HK1, HLA-A, HLA-B, HMBS, HMGA1, HMGB1, HMGB2, HMGCL, HMGN1, HMGN2, HMGN4, HNRNPA0, HNRNPA1, HNRNPA2B1, HNRNPA3, HNRNPC, HNRNPD, HNRNPDL, HNRNPH1, HNRNPH3, HNRNPK, HNRNPL, HNRNPM, HNRNPR, HNRNPU, HNRNPUL2, HP1BP3, HPRT1, HRNR, HS3ST1, HS3ST3A1, HSD17B10, HSD17B4, HSP90AA1, HSP90AB1, HSP90B1, HSPA1B, HSPA2, HSPA4, HSPA5, HSPA8, HSPA9, HSPB1, HSPD1, HSPE1, HSPG2, HTATSF1, HTRA1, HTRA3, HUWE1, HYI, HYOU1, IARS1, ICAM1, IDH1, IDH2, IDH3A, IDUA, IGFBP3, IGFBP4, IGFBP5, IGFBP7, IKBIP, IL1RAP, IL1RN, ILF3, IMMT, IMPA1, IMPDH2, INPP5E, IQGAP1, IRGC, IST1, ITGAV, ITIH3, ITIH5, ITIH6, ITPA, IVD, JCHAIN, JUP, KARS1, KCNH2, KCTD16, KHDRBS1, KIAA1217, KIF13A, KPRP, LAMA5, LAMP1, LAMP2, LAMTOR5, LAP3, LASP1, LCP1, LDHA, LDHB, LECT2, LFNG, LGALS1, LGALS3, LGALS7, LGI4, LIMCH1, LIMS1, LIN7C, LMBRD1, LMNA, LMNB2, LOC102724023, LOX, LOXL2, LRP1, LRPAP1, LRRC59, LSM1, LSM4, LTA4H, LTBP1, LTBP2, LUM, LYZ, LZIC, MACROH2A1, MACROH2A2, MAGED2, MAMDC2, MANF, MAOB, MAP2K1, MAP2K3, MAP4, MAPK1, MAT2A, MAT2B, MATN2, MATN3, MATR3, MCEE, MDH1, MDH2, MDK, ME1, MECP2, MECR, MED12, MESD, MFAP2, MFAP4, MFGE8, MGP, MIA, MIF, MMP1, MMP14, MMP2, MMP3, MNDA, MPST, MROH1, MSN, MT-ND1, MT1X, MTAP, MTCL3, MTHFD1, MVD, MVP, MXRA5, MYDGF, MYH9, MYL12B, MYL6, MYO1C, MYO1D, MYOC, MYOM3, NAB2, NACA, NAGLU, NAMPT, NANS, NAP1L1, NAP1L4, NAXE, NDRG1, NDUFA8, NDUFB10, NDUFS2, NDUFS4, NDUFV2, NEBL, NENF, NIF3L1, NIPSNAP1, NIPSNAP3A, NISCH, NIT2, NME1, NME2, NNMT, NOG, NONO, NPC1, NPC2, NPEPPS, NPM1, NPNT, NSFL1C, NT5E, NUCB1, NUCB2, NUCKS1, NUCLEOLIN, NUDC, NUDT5, NUTF2, OAT, OBSCN, OCIAD1, OGDH, OGN, OLA1, OLFML1, OLFML3, OMD, OSTF1, P3H1, P3H4, P4HA1, P4HA2, P4HB, PA2G4, PABPC3, PABPN1, PACSIN2, PAFAH1B1, PAFAH1B2, PAFAH1B3, PAH, PAPSS2, PARK7, PARN, PARP1, PAX1, PC, PCBP1, PCBP2, PCMT1, PCNP, PCOLCE, PCOLCE2, PCYOX1, PCYT2, PDAP1, PDCD10, PDCD5, PDCD6, PDCD6IP, PDGFC, PDGFRL, PDHA1, PDHB, PDIA3, PDIA4, PDIA5, PDIA6, PDLIM5, PDXK, PEBP1, PEF1, PEPD, PFDN2, PFKL, PFKP, PFN1, PGAM1, PGK1, PGK2, PGLS, PGM1, PGM2, PHB1, PHB2, PHGDH, PI4K2A, PKM, PKP1, PLA2G2A, PLBD2, PLCD1, PLCH1, PLD3, PLEC, PLIN3, PLOD1, PLOD2, PLOD3, PLS3, PLXDC2, PNP, PODN, PODNL1, POFUT1, POFUT2, POGLUT3, POLR2A, POSTN, PPA1, PPA2, PPIA, PPIB, PPIC, PPP1CA, PPP1R7, PPP2R1A, PPP6R1, PRCP, PRDX1, PRDX2, PRDX3, PRDX4, PRDX5, PRDX6, PRELP, PRG4, PRKAR1A, PRKCSH, PRKDC, PRPS1L1, PRRC1, PRSS1, PRSS23, PRSS3, PSAP, PSMA1, PSMA3, PSMA4, PSMA5, PSMA6, PSMA7, PSMB1, PSMB2, PSMB3, PSMB4, PSMB5, PSMB6, PSMB7, PSMB8, PSMB9, PSMC1, PSMC2, PSMC3, PSMC4, PSMC5, PSMC6, PSMD10, PSMD11, PSMD12, PSMD14, PSMD2, PSMD4, PSMD7, PSME1, PTBP1, PTGDS, PTGES3, PTGR1, PTMS, PTN, PTPRM, PURA, PXDN, PYGB, PYGL, PYGM, QDPR, QSOX1, QSOX2, RAB11A, RAB1A, RAB5C, RAB6B, RAB7A, RAB8A, RABGGTA, RAC3, RACK1, RAD23B, RALB, RALY, RAN, RANBP1, RAP1B, RARRES2, RBKS, RBMX, RCN1, RCN3, RDX, REXO2, RHOC, RNASE1, RNASE3, RNASE4, RNASE7, RNASET2, RNH1, RO60, RPEL1, RPL10, RPL10A, RPL11, RPL12, RPL13, RPL13A, RPL14, RPL15, RPL17, RPL18, RPL18A, RPL19, RPL21, RPL22, RPL23, RPL23A, RPL24, RPL26, RPL27, RPL27A, RPL28, RPL29, RPL3, RPL31, RPL32, RPL34, RPL35, RPL35A, RPL36, RPL36AL, RPL37, RPL38, RPL39, RPL4, RPL5, RPL6, RPL7, RPL7A, RPL8, RPL9, RPLP0, RPLP1, RPLP2, RPS10, RPS11, RPS12, RPS13, RPS14, RPS15, RPS15A, RPS16, RPS17, RPS18, RPS19, RPS2, RPS20, RPS23, RPS24, RPS25, RPS26, RPS29, RPS3, RPS3A, RPS4X, RPS5, RPS6, RPS7, RPS8, RPS9, RPSA, RRAS, RRBP1, RRP1, RRP12, RSU1, RTCB, RTRAF, RUVBL1, RUVBL2, S100A1, S100A10, S100A11, S100A13, S100A4, S100A6, S100B, SAP18, SARNP, SARS1, SBDS, SBF1, SBSN, SCIN, SCP2, SCRG1, SCRN1, SCUBE2, SDCBP, SDF4, SDHA, SEC13, SEC16A, SEC23A, SEC31A, SELENBP1, SELENOM, SEMA3B, SEMA3C, SEPTIN2, SEPTIN5, SEPTIN6, SEPTIN7, SEPTIN8, SERBP1, SERF2, SERPINA1, SERPINA3, SERPINA5, SERPINB1, SERPINB12, SERPINB6, SERPINE1, SERPINE2, SERPINF1, SERPING1, SERPINH1, SET, SF3A3, SFPQ, SFRP1, SFRP4, SFXN3, SGSH, SH3BGRL, SH3BGRL3, SH3GLB2, SH3KBP1, SHC1, SHMT1, SHMT2, SHROOM3, SIL1, SKP1, SLC12A3, SLC25A1, SLC25A24, SLC25A6, SLPI, SLTM, SMAD5, SMOC1, SMOC2, SND1, SNRNP70, SNRPA, SNRPD1, SNRPD2, SNRPD3, SNX3, SOD1, SOD2, SOD3, SOST, SPARC, SPATS2L, SPINK5, SPON2, SPP1, SPP2, SPR, SPRYD4, SPTAN1, SPTBN4, SRI, SRM, SRP14, SRP9, SRPX, SRPX2, SRSF1, SRSF2, SRSF3, SRSF6, SRSF7, SSB, SSBP1, SSR1, ST13, STIP1, STK26, STOM, STOML2, STXBP3, STYX, SUCLG1, SUCLG2, SUMF2, SUMO2, SYNCRIP, SYTL4, TAGLN, TAGLN2, TALDO1, TARS1, TBCA, TCF25, TCP1, TES, TESK2, TFAM, TFG, TFPI2, TGFBI, TGM2, THBS1, THBS3, THBS4, THYN1, TIMM44, TIMP1, TIMP2, TIMP3, TINAGL1, TKT, TLN1, TMA7, TMED10, TMEM63A, TMSB4X, TNC, TNFAIP6, TNFRSF11B, TNFSF13, TNXB, TOLLIP, TOR1AIP1, TPD52, TPD52L2, TPI1, TPM1, TPM2, TPM4, TPP1, TPT1, TRA2B, TRNT1, TSKU, TTF2, TTN, TTR, TUBA1B, TUBB, TUBB2A, TUBB4A, TUBB4B, TUBG1, TUFM, TWF2, TXN, TXNDC12, TXNDC17, TXNDC5, TXNL1, TYMP, U2AF1, U2AF2, UAP1, UAP1L1, UBA1, UBA52, UBE2D3, UBE2L5, UBE2M, UBE2N, UBE2V1, UBR4, UFM1, UGDH, UGP2, UNC13D, UQCRB, UQCRC1, UQCRC2, USP14, USP5, UTP15, VAPA, VAT1, VCAN, VCL, VCP, VDAC1, VDAC2, VDAC3, VIM, VIT, VPS16, VPS4A, VTN, VWA1, WARS1, WBP2, WDR1, WDR5, WIF1, XRCC5, XRCC6, XYLT1, YARS1, YBX1, YWHAB, YWHAE, YWHAG, YWHAH, YWHAQ, YWHAZ, ZBTB14

Column: 13075_2022_2828_MOESM6_ESM.xlsx-Tissue_proteome_summary-Unnamed_0; 13075_2022_2828_MOESM6_ESM.xlsx-D_vs_N-Unnamed_0; 13075_2022_2828_MOESM6_ESM.xlsx-IC_vs_N-Unnamed_0; 13075_2022_2828_MOESM6_ESM.xlsx-ICD_vs_N-Unnamed_0; 13075_2022_2828_MOESM6_ESM.xlsx-ICD_vs_IC-Unnamed_0; and 7 more
Caption: and superoxide dismutase 2 (SOD2), and a decrease in tissue levels of procollagen-lysine, 2-oxoglutarate **5**  Additional file 6
Genes (1133): A2M, AARS1, ABHD10, ABHD14B, ABI3BP, ACAA2, ACADVL, ACAN, ACAT1, ACAT2, ACLY, ACO1, ACO2, ACOT1, ACOT13, ACOT7, ACOT8, ACP1, ACTA1, ACTB, ACTN1, ACTN4, ACTR1A, ACTR1B, ACTR2, ACTR3, ADGRF3, ADGRG2, ADH5, ADK, AEBP1, AGA, AGPAT5, AGR2, AHCY, AHNAK, AHSG, AIFM1, AIMP1, AK1, AK2, AK3, AK4, AKAP13, AKAP9, AKR1A1, AKR1B1, AKR1C1, AKR1C2, AKR7A2, ALDH18A1, ALDH2, ALDH6A1, ALDH7A1, ALDH9A1, ALDOA, ALDOC, ALYREF, AMBP, ANG, ANGPTL2, ANGPTL4, ANP32A, ANP32B, ANP32E, ANXA1, ANXA11, ANXA2, ANXA4, ANXA5, ANXA6, ANXA7, APCS, APEX1, APOA1, APOC1, APOD, APOE, APRT, ARCN1, ARF3, ARG1, ARHGAP1, ARHGDIA, ARL3, ARL6IP5, ARPC1A, ARPC1B, ARPC2, ARPC3, ARPC4, ARPC5, ARSA, ASPN, ASS1, ATAD3A, ATAD3B, ATIC, ATOX1, ATP5F1A, ATP5F1B, ATP5F1C, ATP5F1D, ATP5PD, ATP5PO, ATP6V1A, ATP6V1B2, ATP6V1E1, B2M, BANF1, BAZ1A, BCAN, BCAT1, BDH2, BGN, BLVRA, BLVRB, C17orf58, C1QB, C1QTNF8, C1R, C3, C4A, CA2, CACNG6, CALD1, CALM3, CALR, CALU, CAP1, CAPG, CAPNS1, CAPS, CAPZA1, CAPZA2, CAPZB, CARHSP1, CASP14, CASP8, CAT, CAVIN1, CAVIN3, CBR1, CCDC80, CCL20, CCN1, CCN2, CCN5, CCN6, CCT2, CCT3, CCT4, CCT5, CCT6A, CCT7, CCT8, CD109, CD164, CD55, CD59, CDH1, CEMIP, CES1, CFD, CFH, CFL1, CFL2, CHAD, CHADL, CHCHD2, CHI3L1, CHMP1B, CHMP2A, CHMP2B, CHMP4B, CHRDL2, CHST14, CILP, CILP2, CIRBP, CKAP4, CKB, CLEC11A, CLEC3A, CLIC1, CLIC4, CLTA, CLTB, CLU, CMAS, CMPK1, CNDP2, CNMD, CNN1, CNPY2, CNPY3, CNPY4, COL10A1, COL11A1, COL11A2, COL12A1, COL14A1, COL15A1, COL16A1, COL18A1, COL1A1, COL1A2, COL2A1, COL3A1, COL5A1, COL5A2, COL6A1, COL6A2, COL6A3, COL8A1, COL9A1, COL9A3, COLGALT1, COMP, COPA, COPE, COPS4, COPS5, COPS6, CORO1B, CORO1C, COTL1, COX4I1, CP, CPNE1, CPNE3, CPPED1, CPQ, CRIP2, CRISPLD1, CRISPLD2, CRLF1, CRTAC1, CRTAP, CRYAB, CRYZ, CS, CSNK2A1, CSPG4, CSRP1, CST3, CSTB, CTBP1, CTBS, CTHRC1, CTSA, CTSB, CTSC, CTSD, CTSF, CTSS, CTSZ, CTTN, CUTA, CWC22, CXCL12, CYB5R1, CYB5R3, CYC1, CYCS, CYTL1, CZIB, DARS1, DBI, DCN, DCTN2, DCXR, DDAH1, DDT, DDX1, DDX39B, DDX3X, DDX5, DECR1, DEFA1, DEFA5, DERA, DHX30, DLAT, DLD, DLST, DNAJB11, DNPEP, DPP7, DPT, DPYSL2, DPYSL3, DRG1, DSC1, DSG1, DSG2, DSP, DSTN, DUT, DYNLL1, DYRK4, ECH1, ECHS1, ECM2, ECRG4, EDIL3, EEF1A1, EEF1B2, EEF1D, EEF1G, EEF2, EFEMP2, EGLN3, EHD2, EIF2S1, EIF2S3, EIF3A, EIF3I, EIF3J, EIF4A1, EIF4A2, EIF4H, EIF5A, EIF6, ELAVL1, ELOB, EMILIN1, EMILIN3, ENO1, ENO2, EPB41L2, EPHX2, ERH, ERLIN2, ERP29, ERP44, ERVFC1, ESD, ETF1, ETFA, ETFB, EZR, F13A1, F2, FABP3, FABP4, FABP5, FAM114A1, FARSA, FARSB, FAT1, FAU, FBL, FBLN7, FBN1, FBXO2, FGA, FGB, FGF2, FGFBP2, FGG, FH, FHL1, FIBIN, FKBP10, FKBP2, FKBP9, FLG, FLG2, FLNA, FMOD, FN1, FRZB, FSCN1, FTH1, FTL, FUBP1, FUCA1, FUS, FUT4, FXR1, G6PD, GAA, GALE, GALM, GALNT2, GANAB, GAPDH, GARS1, GBA1, GBE1, GDF10, GDI1, GDI2, GET3, GFPT1, GFUS, GGH, GLB1, GLO1, GLOD4, GLRX, GLS, GLUD1, GMDS, GMPPA, GMPPB, GMPR2, GNB1, GNB2, GNG12, GNPDA1, GNPDA2, GNS, GOT1, GOT2, GPI, GPLD1, GPNMB, GPR4, GPX1, GPX3, GREM1, GRHPR, GRN, GRPEL1, GSN, GSR, GSS, GSTM2, GSTM3, GSTO1, GSTP1, GUSB, GYG1, H1-0, H1-1, H1-10, H1-5, H2AC20, H2AC21, H2AZ2, H2BC18, H2BC21, H3-3A, H3-7, H4C1, H6PD, HADH, HADHA, HADHB, HAGH, HAPLN1, HAPLN3, HARS1, HBA1, HBB, HDDC2, HDGF, HDHD2, HEBP1, HEBP2, HEXA, HEXB, HHIPL2, HIBADH, HINT1, HINT2, HK1, HLA-A, HLA-B, HMGA1, HMGB1, HMGB2, HMGCL, HMGN1, HMGN2, HMGN4, HMX3, HNRNPA0, HNRNPA1, HNRNPA2B1, HNRNPA3, HNRNPC, HNRNPD, HNRNPDL, HNRNPH1, HNRNPH3, HNRNPK, HNRNPL, HNRNPM, HNRNPR, HNRNPU, HNRNPUL2, HP1BP3, HRNR, HS3ST1, HS3ST3A1, HSD17B10, HSD17B4, HSP90AA1, HSP90AB1, HSP90B1, HSPA1B, HSPA2, HSPA4, HSPA5, HSPA8, HSPA9, HSPB1, HSPD1, HSPE1, HSPG2, HTRA1, HTRA3, HYI, HYOU1, ICAM1, IDH1, IDH2, IDH3A, IDUA, IGFBP3, IGFBP4, IGFBP5, IGFBP7, IKBIP, IL17D, IL1RAP, IL1RN, ILF3, IMMT, IMPA1, IMPDH2, IQGAP1, IRGC, IST1, ITGAV, ITIH3, ITIH5, ITIH6, ITM2B, ITPA, IVD, JCHAIN, JUP, KARS1, KCNT2, KHDRBS1, KPRP, LAMA5, LAMP1, LAMP2, LAMTOR5, LAP3, LASP1, LDHA, LDHB, LECT2, LFNG, LGALS1, LGALS3, LGALS7, LGI4, LIMCH1, LIMS1, LIN7C, LMNA, LMNB2, LOC102724023, LORICRIN, LOX, LOXL2, LRP1, LRPAP1, LRRC59, LSM1, LSM4, LTA4H, LTBP1, LTBP2, LUM, LYZ, LZIC, MACROH2A1, MACROH2A2, MAGED2, MAMDC2, MANF, MAOB, MAP2K1, MAP4, MAT2A, MAT2B, MATN2, MATN3, MATR3, MDH1, MDH2, MDK, ME1, MECP2, MECR, MFAP2, MFAP4, MFGE8, MGP, MIA, MIF, MMP1, MMP14, MMP2, MMP3, MNDA, MPST, MSN, MTAP, MTHFD1, MVP, MXRA5, MYDGF, MYH9, MYL12B, MYL6, MYO1C, MYO1D, MYOC, NACA, NAMPT, NANS, NAP1L1, NAP1L4, NDRG1, NDUFB10, NDUFS4, NDUFV2, NEBL, NENF, NIF3L1, NIPSNAP1, NIPSNAP3A, NIT2, NME1, NME2, NNMT, NOG, NONO, NPC1, NPC2, NPEPPS, NPM1, NPNT, NSFL1C, NT5E, NUCB1, NUCB2, NUCKS1, NUCLEOLIN, NUDT5, NUTF2, OAT, OBSCN, OCIAD1, OGDH, OGN, OLA1, OLFML1, OLFML3, OMD, OSTF1, P3H1, P4HA1, P4HA2, P4HB, PA2G4, PABPC3, PABPN1, PACSIN2, PAFAH1B1, PAFAH1B2, PAFAH1B3, PAH, PAPSS2, PARK7, PC, PCBP1, PCBP2, PCMT1, PCNP, PCOLCE, PCOLCE2, PCYOX1, PCYT2, PDAP1, PDCD5, PDCD6, PDCD6IP, PDGFC, PDGFRL, PDHA1, PDHB, PDIA3, PDIA4, PDIA5, PDIA6, PDLIM5, PDXK, PEBP1, PEF1, PEPD, PFDN2, PFKL, PFKP, PFN1, PGAM1, PGK1, PGLS, PGM1, PGM2, PHB1, PHB2, PHGDH, PI4K2A, PKM, PLA2G2A, PLBD2, PLCD1, PLCH1, PLD3, PLEC, PLIN3, PLOD1, PLOD2, PLOD3, PLS3, PLXDC2, PNP, PODN, PODNL1, POFUT1, POFUT2, POGLUT3, POLR2A, POSTN, PPA1, PPA2, PPIA, PPIB, PPIC, PPP1CA, PPP1R10, PPP1R7, PPP2R1A, PPP6R1, PRCP, PRDX1, PRDX2, PRDX3, PRDX4, PRDX5, PRDX6, PRELP, PRG4, PRKAR1A, PRKCSH, PRPS1, PRRC1, PRSS1, PRSS23, PRSS3, PSAP, PSMA1, PSMA3, PSMA4, PSMA5, PSMA6, PSMA7, PSMB1, PSMB2, PSMB3, PSMB4, PSMB5, PSMB6, PSMB7, PSMB8, PSMB9, PSMC1, PSMC2, PSMC3, PSMC4, PSMC5, PSMC6, PSMD10, PSMD11, PSMD12, PSMD14, PSMD2, PSMD4, PSMD7, PSME1, PTBP1, PTGES3, PTMS, PTN, PURA, PYGB, PYGL, QDPR, QSOX1, RAB11A, RAB1A, RAB6B, RAB7A, RAB8A, RABGGTA, RAC3, RACK1, RAD23B, RALB, RALY, RAN, RANBP1, RAP1B, RARRES2, RBMX, RCN1, RCN3, RDX, REXO2, RHOC, RNASE1, RNASE3, RNASE4, RNASE7, RNASET2, RNH1, RO60, RPL10, RPL10A, RPL11, RPL12, RPL13, RPL13A, RPL14, RPL15, RPL17, RPL18, RPL18A, RPL19, RPL21, RPL22, RPL23, RPL23A, RPL24, RPL26, RPL27, RPL27A, RPL28, RPL29, RPL3, RPL31, RPL32, RPL34, RPL35, RPL35A, RPL36, RPL36AL, RPL37, RPL38, RPL39, RPL4, RPL5, RPL6, RPL7, RPL7A, RPL8, RPL9, RPLP0, RPLP1, RPLP2, RPS10, RPS11, RPS12, RPS13, RPS14, RPS15, RPS15A, RPS16, RPS17, RPS18, RPS19, RPS2, RPS20, RPS23, RPS24, RPS25, RPS26, RPS29, RPS3, RPS3A, RPS4X, RPS5, RPS6, RPS7, RPS8, RPS9, RPSA, RRAS, RRBP1, RRP1, RSU1, RTCB, RTRAF, RUVBL2, S100A1, S100A10, S100A11, S100A13, S100A4, S100A6, S100A8, S100A9, S100B, SAP18, SARNP, SARS1, SBDS, SBSN, SCIN, SCP2, SCRG1, SCRN1, SCUBE2, SDCBP, SDF4, SDHA, SEC23A, SEC31A, SELENBP1, SELENOM, SEMA3B, SEMA3C, SEMG2, SEPTIN2, SEPTIN5, SEPTIN6, SEPTIN7, SERBP1, SERF2, SERPINA1, SERPINA3, SERPINA5, SERPINB1, SERPINB12, SERPINB6, SERPINE1, SERPINE2, SERPINF1, SERPING1, SERPINH1, SET, SF3A3, SFPQ, SFRP1, SFRP4, SFXN3, SGK1, SGSH, SH3BGRL, SH3BGRL3, SH3GLB2, SH3KBP1, SHC1, SHMT1, SHMT2, SHROOM3, SIL1, SKP1, SLC25A1, SLC25A24, SLC25A6, SLPI, SMAD5, SMOC1, SMOC2, SND1, SNRNP70, SNRPA, SNRPD1, SNRPD2, SNRPD3, SNX3, SOD1, SOD2, SOD3, SOST, SPARC, SPON2, SPP1, SPP2, SPR, SPRYD4, SPTAN1, SPTBN4, SRI, SRM, SRP14, SRP9, SRPX, SRPX2, SRSF1, SRSF2, SRSF3, SRSF6, SRSF7, SSB, SSBP1, ST13, STIP1, STK26, STOML2, STXBP3, SUCLG1, SUCLG2, SUMF2, SUMO2, SYNCRIP, SYNE1, SYNE2, SYTL4, TAGLN, TAGLN2, TALDO1, TARS1, TBCA, TCP1, TFAM, TFG, TFPI2, TGFBI, TGM2, THBS1, THBS3, THBS4, TIMM44, TIMP1, TIMP2, TIMP3, TINAGL1, TKT, TLN1, TMA7, TMED10, TMEM63A, TMSB4X, TNC, TNFAIP6, TNFRSF11B, TNFSF13, TNXB, TOLLIP, TOR1AIP1, TPD52, TPD52L2, TPI1, TPM1, TPM4, TPP1, TPT1, TRA2B, TRNT1, TSKU, TTR, TUBA1B, TUBB, TUBB4A, TUBB4B, TUFM, TWF2, TXN, TXNDC12, TXNDC17, TXNDC5, TXNL1, TYMP, U2AF1, U2AF2, UAP1, UAP1L1, UBA1, UBA52, UBE2D3, UBE2L5, UBE2N, UBE2V1, UFM1, UGDH, UGP2, UQCRB, UQCRC1, UQCRC2, USP28, USP5, VAPA, VAT1, VCAN, VCL, VCP, VDAC1, VDAC2, VDAC3, VIM, VIT, VPS16, VPS4A, VTN, VWA1, WARS1, WBP2, WDR1, WDR5, WIF1, XRCC5, XRCC6, YARS1, YBX1, YWHAB, YWHAE, YWHAG, YWHAH, YWHAQ, YWHAZ, ZBTB14

Column: 13075_2022_2828_MOESM3_ESM.xlsx-Media_proteome_summary-Unnamed_0; 13075_2022_2828_MOESM3_ESM.xlsx-D_vs_N-Unnamed_0; 13075_2022_2828_MOESM3_ESM.xlsx-IC_vs_N-Unnamed_0; 13075_2022_2828_MOESM3_ESM.xlsx-ICD_vs_N-Unnamed_0; 13075_2022_2828_MOESM3_ESM.xlsx-ICD_vs_IC-Unnamed_0; and 1 more
Caption: matrix (ECM) components (e.g., COMP, collagens III, V, VI, lumican), proteases (e.g., MMPs −1, −**2**)  Additional file 3
Genes (1429): A1BG, A2M, A2ML1, AARS1, ABHD14B, ABI3BP, ACAA2, ACAN, ACAT2, ACLY, ACO1, ACO2, ACOT1, ACP1, ACSL1, ACTB, ACTC1, ACTN1, ACTN4, ACTR1A, ACTR2, ACTR3, ADAM10, ADAM9, ADAMTS1, ADAMTS2, ADH1B, ADH5, ADIRF, ADK, ADM, ADPRS, AEBP1, AGRN, AGT, AHCY, AHNAK, AHSG, AIFM1, AJM1, AK1, AK2, AKAP12, AKR1A1, AKR1B1, AKR1C3, ALAD, ALCAM, ALDH9A1, ALDOA, ALDOC, ALPL, ALYREF, AMBP, AMPD2, ANG, ANGPT2, ANGPTL2, ANGPTL4, ANP32A, ANPEP, ANTXR1, ANXA1, ANXA11, ANXA2, ANXA3, ANXA4, ANXA5, ANXA6, ANXA7, AOC3, AP1B1, AP2A1, AP2B1, AP2M1, APCS, APEH, APEX1, API5, APLP2, APMAP, APOA1, APOA2, APOB, APOC1, APOC3, APOD, APOE, APOH, APOL2, APP, APRT, ARCN1, ARF3, ARF4, ARG1, ARHGAP1, ARHGDIA, ARHGDIB, ARMC5, ARPC1A, ARPC1B, ARPC2, ARPC3, ARPC4, ARPC5, ARSA, ARSB, ASAH1, ASL, ASPH, ASS1, ATIC, ATOX1, ATP1A1, ATP1B3, ATP2B1, ATP5F1A, ATP5F1B, ATP5F1D, ATP5IF1, ATP5PB, ATP5PF, ATP6AP1, ATP6AP2, ATP6V1A, ATP6V1B2, ATP6V1G1, ATRN, AXL, AZGP1, B2M, B3GNT7, B3GNT9, B4GALT1, B4GAT1, BAMBI, BANF1, BASP1, BCAM, BCAN, BCAP31, BCAT1, BDH2, BGN, BKGD, BLMH, BLVRB, BMP1, BMP3, BOLA2, BPGM, BPNT1, BSG, BTD, C1QA, C1QB, C1QC, C1QTNF1, C1R, C1RL, C1S, C2, C3, C4B, C4BPA, C7, C9, CA1, CA12, CA2, CA3, CAB39, CADM1, CALD1, CALM3, CALR, CALU, CAMP, CAND1, CANT1, CANX, CAP1, CAPG, CAPN1, CAPN2, CAPNS1, CAPRIN1, CAPZA1, CAPZA2, CAPZB, CARS1, CASP14, CAST, CAT, CAV1, CAVIN1, CBR1, CCDC124, CCDC187, CCDC51, CCDC80, CCL14, CCL18, CCL2, CCL21, CCN1, CCN2, CCN3, CCN5, CCS, CCT2, CCT3, CCT4, CCT5, CCT6A, CCT7, CCT8, CD109, CD14, CD151, CD163, CD248, CD276, CD36, CD44, CD47, CD55, CD59, CD5L, CD63, CD81, CD9, CD93, CD99, CD99L2, CDC37, CDC42, CDCP1, CDH1, CDH11, CDH13, CDH15, CDH2, CDH5, CDS2, CDV3, CES1, CFB, CFD, CFH, CFHR1, CFI, CFL1, CFL2, CHAD, CHI3L1, CHI3L2, CHID1, CHL1, CHRDL2, CHST14, CHST3, CILP, CILP2, CKAP4, CKB, CLEC11A, CLEC3A, CLEC3B, CLIC1, CLIC4, CLIC6, CLN5, CLSTN1, CLTA, CLTB, CLTC, CLU, CMPK1, CNBP, CNDP2, CNMD, CNN2, CNN3, CNOT12, CNPY2, CNPY3, COL10A1, COL11A1, COL11A2, COL12A1, COL14A1, COL15A1, COL16A1, COL18A1, COL1A1, COL1A2, COL21A1, COL22A1, COL2A1, COL3A1, COL4A1, COL4A2, COL5A1, COL5A2, COL5A3, COL6A1, COL6A2, COL6A3, COL7A1, COL8A1, COL9A1, COL9A2, COL9A3, COLEC12, COMP, COPA, COPB2, COPZ1, CORO1B, CORO1C, COTL1, COX17, COX5B, COX6B1, CP, CPB2, CPE, CPM, CPN2, CPOX, CPPED1, CPQ, CRIP1, CRIP2, CRK, CRKL, CRLF1, CROCC, CRP, CRTAC1, CRTAP, CRYAB, CRYZ, CS, CSF1, CSPG4, CSRP1, CSRP2, CST3, CSTA, CSTB, CTBS, CTHRC1, CTSA, CTSB, CTSC, CTSD, CTSF, CTSG, CTSL, CTSS, CTSZ, CTTN, CUTA, CXCL1, CXCL12, CXCL3, CXCL5, CXCL8, CYB5A, CYB5R3, CYCS, CYGB, CYRIB, CYTL1, DAG1, DBI, DBN1, DBNL, DCD, DCN, DCTN1, DCTN2, DDAH1, DDAH2, DDB1, DDT, DDX39B, DEFA1, DEFB1, DHX9, DKK1, DKK3, DLAT, DLD, DLST, DMBT1, DNAJC3, DNAJC8, DNASE2, DNPEP, DPP3, DPP7, DPT, DPYSL2, DPYSL3, DSC3, DSG1, DSG2, DSP, DSTN, DUSP3, DUT, DYNC1H1, DYNC1I2, DYNC1LI2, DYNLL1, DYNLL2, ECH1, ECI1, ECM1, ECM2, ECRG4, EDIL3, EEA1, EEF1A1, EEF1B2, EEF1D, EEF1G, EEF2, EFEMP1, EFEMP2, EFHD2, EGFR, EHD2, EHD4, EIF2S1, EIF3A, EIF3B, EIF3CL, EIF3G, EIF4A1, EIF4B, EIF4H, EIF5A, EIF6, ELAVL1, ELOB, ELOC, EMILIN1, EMILIN2, EML4, ENAH, ENG, ENO1, ENO2, ENPP1, ENPP2, EPB41L2, EPDR1, EPHA2, EPHX1, EPRS1, ERAP1, ERH, ERO1A, ERP29, ERP44, ESD, ESM1, ETFB, EVPL, EWSR1, EXT1, EXT2, EXTL2, EZR, F13A1, F2, F9, FABP3, FABP4, FABP5, FAH, FAM114A1, FAM20C, FAM3C, FAP, FASN, FAT1, FBLN1, FBLN2, FBLN5, FBLN7, FBN1, FBN2, FCGBP, FDPS, FERMT2, FGA, FGB, FGFBP2, FGG, FH, FHL1, FHL3, FKBP10, FKBP1A, FKBP2, FKBP3, FKBP4, FKBP7, FKBP9, FLG2, FLNA, FLNB, FMOD, FN1, FNDC1, FRZB, FSCN1, FST, FSTL1, FSTL3, FTH1, FUBP1, FUCA1, FUCA2, FUS, G3BP1, G6PD, GAA, GALNS, GALNT1, GALNT2, GALNT5, GANAB, GAPDH, GARS1, GAS1, GAS6, GBA1, GBE1, GC, GDF10, GDI1, GDI2, GFRA1, GFUS, GGCT, GGH, GGT5, GJA1, GLA, GLDN, GLG1, GLO1, GLOD4, GLRX, GLRX3, GLUD1, GLUL, GM2A, GMFG, GMPR, GNA11, GNAI2, GNAS, GNB1, GNB2, GNG12, GNG5, GNPDA1, GNPDA2, GNPTG, GNS, GOLM1, GOT1, GOT2, GPC1, GPC4, GPD1, GPI, GPNMB, GPX3, GRB2, GRN, GSN, GSR, GSS, GSTM3, GSTO1, GSTP1, GUSB, GYG1, H1-0, H1-5, H2AC21, H2AZ2, H2BC12L, H2BC21, H3-3A, H3-7, H4C1, HADHA, HAGH, HAL, HAPLN1, HAPLN3, HARS1, HBA1, HBB, HBD, HDGF, HDGFL3, HDHD2, HEBP2, HEXA, HEXB, HHIPL2, HINT1, HLA-B, HLA-C, HLA-DRA, HLA-DRB5, HLA-E, HMCN1, HMGB1, HMGN1, HNMT, HNRNPA0, HNRNPA1, HNRNPA2B1, HNRNPA3, HNRNPC, HNRNPD, HNRNPDL, HNRNPH1, HNRNPK, HNRNPL, HNRNPM, HNRNPR, HNRNPU, HP, HPX, HRG, HRNR, HSP90AA1, HSP90AB1, HSP90B1, HSPA13, HSPA1B, HSPA2, HSPA4, HSPA5, HSPA8, HSPA9, HSPB1, HSPD1, HSPE1, HSPG2, HSPH1, HTRA1, HTRA3, HUWE1, HYOU1, IAH1, IARS1, ICAM1, ICAM2, IDE, IDH1, IFI16, IFI30, IGF1, IGF2, IGF2R, IGFBP2, IGFBP3, IGFBP4, IGFBP5, IGFBP6, IGFBP7, IGLL5, IL11, ILF2, ILF3, IMMT, IMPA1, INHBA, IQGAP1, ISG15, ISLR, IST1, ITFG1, ITGA2, ITGA5, ITGAV, ITGB1, ITGBL1, ITIH1, ITIH2, ITIH3, ITIH4, ITIH5, ITM2B, JAM3, JCHAIN, JPT2, JUP, KCTD12, KHDRBS3, KHSRP, KNG1, KPNB1, KPRP, KTN1, LAMA2, LAMA4, LAMA5, LAMB1, LAMB2, LAMC1, LAMP1, LAMP2, LAP3, LASP1, LBP, LCN2, LCP1, LDHA, LDHB, LDLR, LECT2, LGALS1, LGALS3, LGALS3BP, LGALS7, LGMN, LIF, LIMA1, LIMS1, LIN7C, LIPE, LMAN2, LMCD1, LMNA, LMNB1, LMNB2, LOC102724971, LOX, LOXL1, LOXL2, LOXL3, LPL, LPP, LRG1, LRP1, LRRC15, LRRC59, LRRFIP1, LSM3, LSM8, LTA4H, LTBP1, LTBP2, LTBP3, LTBP4, LUM, LXN, LYZ, LZIC, MACROH2A1, MAMDC2, MAN1A1, MAN2A1, MAN2B1, MANBA, MANF, MAP1B, MAP1LC3A, MAP4, MAPK1, MAPRE1, MARCKS, MARCKSL1, MAT2A, MATN2, MATN3, MCAM, MDH1, MDH2, MDK, ME1, MECP2, MEPE, MESD, METRNL, MFAP2, MFGE8, MGAT1, MGAT2, MGP, MIA, MIF, MINPP1, MMP1, MMP10, MMP13, MMP14, MMP19, MMP2, MMP3, MMP8, MMP9, MMRN2, MPO, MPZL1, MRC2, MSMP, MSN, MT1X, MT2A, MTHFD1, MTPN, MUC5AC, MVP, MXRA5, MXRA7, MXRA8, MYDGF, MYH10, MYH7, MYH9, MYL11, MYL12B, MYL6, MYL6B, MYL9, MYO1B, MYO1C, MYOC, NACA, NAGA, NAGK, NAGLU, NAMPT, NARS1, NASP, NBL1, NCAM1, NCKAP5L, NDNF, NDRG1, NECTIN2, NEDD8, NEGR1, NENF, NEO1, NES, NEU1, NIBAN2, NID1, NID2, NIF3L1, NIT2, NME1, NME2, NNMT, NONO, NOTCH2, NOTCH3, NPC2, NPEPPS, NPM1, NPNT, NPTX2, NQO2, NRCAM, NRP1, NRP2, NSFL1C, NT5E, NUCB1, NUCB2, NUCKS1, NUCLEOLIN, NUDC, NUDT5, NUMA1, NUTF2, OAF, OBSCN, OFD1, OGN, OLA1, OLFML1, OLFML2B, OLFML3, OMD, ORM1, ORM2, OSMR, OTUB1, OXSR1, P3H1, P4HA1, P4HB, PA2G4, PABPC1, PADI4, PAFAH1B1, PAFAH1B2, PAICS, PAIP1, PAK2, PALM, PALM2AKAP2, PAM, PAPLN, PAPOLA, PAPPA, PARK7, PARVA, PCBD1, PCBP1, PCBP2, PCMT1, PCNA, PCNP, PCOLCE, PCOLCE2, PDAP1, PDCD5, PDCD6IP, PDGFRA, PDGFRB, PDGFRL, PDIA3, PDIA4, PDIA6, PDLIM1, PDLIM5, PDLIM7, PDXK, PEA15, PEBP1, PEPD, PFDN2, PFDN6, PFN1, PGAM1, PGD, PGK1, PGK2, PGLS, PGLYRP2, PGM1, PGM2, PGM3, PGRMC2, PHF20, PICALM, PITPNB, PKM, PKP3, PLA2G15, PLA2G2A, PLAUR, PLBD2, PLD3, PLEC, PLG, PLIN1, PLIN3, PLIN4, PLOD1, PLOD2, PLOD3, PLS3, PLTP, PLVAP, PLXDC2, PLXNA1, PLXNB2, PML, PNP, POF1B, PON1, POSTN, PPA1, PPBP, PPIA, PPIB, PPIC, PPIF, PPL, PPP1R12A, PPP1R2, PPP2R1A, PPP3CA, PPT1, PRCP, PRDX1, PRDX2, PRDX3, PRDX4, PRDX5, PRDX6, PRELP, PRG4, PRKACA, PRKAR1A, PRKCSH, PRNP, PROCR, PROS1, PRSS1, PRSS23, PRSS3, PSAP, PSMA1, PSMA2, PSMA3, PSMA4, PSMA5, PSMA6, PSMA7, PSMB1, PSMB10, PSMB2, PSMB3, PSMB4, PSMB5, PSMB6, PSMB7, PSMB8, PSMB9, PSMC2, PSMC3, PSMC4, PSMC5, PSMD13, PSMD2, PSMD4, PSMD5, PSMD9, PSME1, PSME2, PTBP1, PTGDS, PTGFRN, PTGR1, PTK7, PTMA, PTN, PTPA, PTPN11, PTPRG, PTPRK, PTPRS, PTX3, PURA, PVR, PXDN, PYCARD, QPCT, QPRT, QSOX1, RAB10, RAB11B, RAB13, RAB14, RAB1A, RAB2A, RAB5C, RAB7A, RAC1, RAD23A, RAD23B, RALA, RAN, RANBP1, RANBP2, RAP1B, RARRES1, RARRES2, RBBP7, RBMX, RBP4, RCN1, RCN3, RDX, REEP5, REXO2, RFTN1, RHOA, RIDA, RNASE1, RNASE2, RNASE4, RNASET2, RNH1, RNPEP, RO60, ROBO4, RPL10A, RPL11, RPL12, RPL13, RPL17, RPL18, RPL23A, RPL24, RPL26, RPL28, RPL29, RPL3, RPL4, RPL5, RPL6, RPL7, RPL7A, RPLP0, RPLP1, RPLP2, RPS10, RPS11, RPS12, RPS14, RPS16, RPS18, RPS19, RPS2, RPS20, RPS21, RPS25, RPS26, RPS28, RPS3, RPS3A, RPS4X, RPS6, RPS7, RPS8, RPS9, RPSA, RRAS, RRBP1, RSU1, RTN3, RTN4, RTRAF, S100A10, S100A11, S100A12, S100A13, S100A16, S100A4, S100A6, S100A8, S100A9, SAA1, SAA4, SAFB, SAP18, SAR1A, SCGB2A2, SCIN, SCRG1, SCUBE1, SDC1, SDC2, SDC4, SDCBP, SDF4, SEC22B, SEC23A, SEC31A, SELENBP1, SELENOM, SELENOP, SEMA3A, SEMA3B, SEMA4B, SEMA7A, SEMG2, SEPTIN11, SEPTIN2, SEPTIN7, SEPTIN9, SERBP1, SERINC5, SERPINA1, SERPINA3, SERPINA5, SERPINA6, SERPINB1, SERPINB12, SERPINB6, SERPINC1, SERPINE1, SERPINE2, SERPINF1, SERPINF2, SERPING1, SERPINH1, SERPINI1, SF3A2, SF3B1, SF3B2, SFN, SFPQ, SFRP4, SH3BGRL, SH3BGRL3, SH3PXD2B, SHROOM3, SIAE, SIL1, SIRPA, SKIC3, SKP1, SLC1A5, SLC29A1, SLC2A1, SLC2A3, SLC38A10, SLC39A14, SLC3A2, SLC44A2, SLC4A1, SLPI, SMOC1, SND1, SNED1, SNRPB, SNRPB2, SNRPD3, SNX12, SNX2, SOD1, SOD2, SOD3, SORBS1, SORBS2, SOST, SPARC, SPARCL1, SPOCK1, SPON1, SPON2, SPP1, SPP2, SPRR2A, SPRR3, SPTA1, SPTAN1, SPTBN1, SPTBN4, SRGN, SRI, SRP9, SRPX, SRPX2, SRSF1, SRSF2, SSB, SSBP1, SSC5D, ST13, STAT1, STC1, STC2, STIP1, STMN1, STOM, STX12, STX7, SUB1, SULF1, SULF2, SUMF2, SUMO1, SUMO2, SUSD5, SVEP1, SYNCRIP, TADA2B, TAGLN, TAGLN2, TALDO1, TARS1, TAX1BP3, TBCA, TBCB, TCN1, TCP1, TFAP2D, TFG, TFPI, TFPI2, TFRC, TGFB1, TGFB2, TGFBI, TGM2, TGOLN2, THBS1, THBS2, THBS3, THBS4, TIMP1, TIMP2, TIMP3, TINAGL1, TJP1, TKT, TLN1, TLN2, TMEM119, TMEM132A, TMOD3, TMPO, TMSB10, TMSB4X, TNC, TNFAIP6, TNFRSF11B, TNFRSF12A, TNR, TNXB, TP53I3, TPD52L2, TPI1, TPM1, TPM3, TPM4, TPP1, TPSAB1, TPT1, TRA2B, TRIM28, TRIM46, TRIR, TSKU, TSN, TSNAX, TSPAN4, TTN, TTR, TUBA1A, TUBB, TUBB3, TUBB4B, TWF1, TWF2, TWSG1, TXN, TXNDC12, TXNDC17, TXNDC5, TXNRD1, TYMP, U2AF2, UBA1, UBA52, UBE2D3, UBE2I, UBE2K, UBE2L3, UBE2N, UBE2V1, UBE2V2, UCHL1, UCHL3, UFC1, UFM1, UGDH, UGGT1, UGP2, ULBP2, UNC5C, UQCRH, UROD, USO1, USP14, USP5, VAPA, VARS1, VASN, VASP, VAT1, VBP1, VCAM1, VCAN, VCL, VCP, VDAC1, VEGFA, VEGFC, VIM, VIT, VPS26A, VPS35, VTN, VWA1, VWF, WARS1, WBP2, WDR1, WFS1, WIF1, WNT5A, XRCC5, XRCC6, XYLT1, YBX1, YIPF3, YWHAB, YWHAE, YWHAG, YWHAH, YWHAQ, YWHAZ, ZG16B, ZYX
